Paper: PMC9685532
Source: Rummagene, which extracts columns of genes from supplementary tables. Genes are given as human symbols even where the study used another organism, and not in the table's order.

Column: Table3.XLSX-Sheet1-Table_S3_The_coefficients_obtained_form_multivariate_Cox_analysis
Caption: Click here for additional data file
Genes (6): AKAP12 CSF2 CYP2C18 FGA IRS4 TSLP
